Paper: PMC7523182 (part 3 of 4)
Source: Rummagene, which extracts columns of genes from supplementary tables. Genes are given as human symbols even where the study used another organism, and not in the table's order.

Column: Table_2.XLSX-ALL_metabolism_genes-A4GALT; Table_2.XLSX-TCGA-A4GALT
Caption: Click here for additional data file
Genes (1481): AAAS, AACS, AADAT, ABCA1, ABCB11, ABCB4, ABCC1, ABCC3, ABCC8, ABCD1, ABHD3, ABHD4, ABHD5, ABO, ACAA1, ACAA2, ACACA, ACACB, ACAD10, ACAD11, ACADL, ACADM, ACADS, ACADSB, ACADVL, ACAT1, ACAT2, ACBD4, ACBD5, ACBD6, ACBD7, ACER1, ACER2, ACER3, ACHE, ACLY, ACO2, ACOT1, ACOT11, ACOT12, ACOT13, ACOT2, ACOT4, ACOT6, ACOT7, ACOT8, ACOT9, ACOX1, ACOX2, ACOX3, ACOXL, ACP6, ACSBG1, ACSBG2, ACSF2, ACSF3, ACSL1, ACSL3, ACSL4, ACSL5, ACSL6, ACSM3, ACSM6, ACSS1, ACSS3, ACTN3, ADCY5, ADCY8, ADH1A, ADH1B, ADH1C, ADH4, ADH5, ADH6, ADH7, ADIPOQ, ADIPOR1, ADIPOR2, ADPGK, ADPRM, ADRA2A, ADSL, AGER, AGK, AGMO, AGPAT1, AGPAT2, AGPAT3, AGPAT4, AGPAT5, AGPS, AGRP, AGT, AHR, AHRR, AIFM1, AKR1A1, AKR1B1, AKR1B15, AKR1C1, AKR1C2, AKR1C3, AKR1C4, AKR1D1, AKT1, AKT2, AKT3, ALAD, ALAS1, ALB, ALDH1A1, ALDH1B1, ALDH2, ALDH3A1, ALDH3A2, ALDH3B1, ALDH3B2, ALDH5A1, ALDH7A1, ALDH9A1, ALDOA, ALDOB, ALDOC, ALOX12, ALOX12B, ALOX15, ALOX15B, ALOX5, ALOX5AP, ALOXE3, ALPI, AMACR, ANGPTL4, ANKRD1, ANLN, ANO1, AOC3, APEX1, APOA1, APOA2, APOA5, APOC3, APOD, APPL1, APPL2, AQP3, AQP7, ARF1, ARF3, ARNT, ARNT2, ARPP19, ARRB1, ARSA, ARSB, ARSD, ARSF, ARSG, ARSH, ARSI, ARSJ, ARSK, ARSL, ART3, ARV1, ASAH1, ASAH2, ASIP, ASNS, ASPSCR1, ATF4, ATG14, AUH, AWAT1, AWAT2, B3GALNT1, B3GALT1, B3GALT2, B3GALT4, B3GALT5, B3GNT2, B3GNT3, B3GNT4, B3GNT5, B3GNT6, B4GALNT1, B4GALT1, B4GALT2, B4GALT3, B4GALT4, B4GALT6, B4GAT1, BAAT, BAD, BAIAP3, BCHE, BCKDHB, BCL2, BDH1, BDH2, BECN1, BHLHA15, BLVRA, BMAL1, BMPR1B, BMX, BPGM, BPHL, BRAF, BRAT1, BRS3, BRSK2, C1QTNF1, C1QTNF12, C1QTNF2, C2CD2L, C2CD5, C3, CA2, CA4, CA6, CACNB3, CALR, CAMKK1, CAMKK2, CANX, CAPN10, CARM1, CARTPT, CASR, CAV1, CBL, CBR1, CBR3, CBR4, CCNC, CCPG1, CD1D, CD36, CDIPT, CDK1, CDK16, CDK19, CDK8, CDS1, CDS2, CDT1, CEL, CEPT1, CERK, CERS1, CERS2, CERS3, CERS4, CERS5, CERS6, CERT1, CFTR, CGA, CH25H, CHAT, CHD9, CHKA, CHKB, CHPT1, CHUK, CIDEA, CIDEC, CLGN, CLIP3, CLOCK, CLTCL1, CLTRN, CMA1, COMT, COX11, CPB2, CPEB4, CPNE1, CPNE3, CPNE6, CPNE7, CPOX, CPT1A, CPT1B, CPT1C, CPT2, CPTP, CRAT, CREBBP, CREBL2, CREM, CRH, CRLS1, CROT, CRYZ, CSNK1G2, CSNK2A1, CSNK2A2, CSNK2B, CTSA, CUBN, CXCL2, CYBA, CYP11A1, CYP11B1, CYP11B2, CYP17A1, CYP19A1, CYP1A1, CYP1A2, CYP1B1, CYP21A2, CYP24A1, CYP27A1, CYP27B1, CYP2A13, CYP2A7, CYP2B6, CYP2C18, CYP2C19, CYP2C8, CYP2C9, CYP2D6, CYP2E1, CYP2F1, CYP2J2, CYP2R1, CYP2U1, CYP39A1, CYP3A4, CYP3A43, CYP3A5, CYP3A7, CYP46A1, CYP4A11, CYP4A22, CYP4B1, CYP4F11, CYP4F12, CYP4F2, CYP4F22, CYP4F3, CYP4F8, CYP51A1, CYP7A1, CYP7B1, CYP8B1, D2HGDH, DBI, DCXR, DDHD1, DDHD2, DDI2, DDIT4, DECR1, DECR2, DEGS1, DEGS2, DGAT1, DGAT2, DGAT2L6, DGKA, DGKB, DGKD, DGKE, DGKG, DGKH, DGKI, DGKQ, DGKZ, DHCR24, DHCR7, DHRS7B, DLAT, DLD, DLST, DNAJB11, DNAJC3, DNM1L, DPEP1, DPEP2, DPEP3, DPP4, DRD1, DUSP12, DYNLL1, DYRK2, EBP, ECH1, ECHS1, ECI1, ECI2, EDN1, EDNRA, EFNA5, EHHADH, EIF2AK3, ELF3, ELOVL1, ELOVL2, ELOVL3, ELOVL4, ELOVL5, ELOVL6, ELOVL7, ENDOG, ENO1, ENO2, ENO3, ENPP1, ENPP6, ENPP7, ENY2, EP300, EPHA5, EPHX1, EPHX2, EPM2AIP1, ERN1, ERO1B, ERP29, ESRRA, ESRRB, ESYT1, ESYT2, ESYT3, ETFDH, ETNK1, ETNK2, ETNPPL, FA2H, FAAH, FAAH2, FABP1, FABP12, FABP2, FABP3, FABP4, FABP5, FABP6, FABP7, FABP9, FADS1, FADS2, FAM120B, FAR1, FAR2, FASN, FBP1, FBP2, FDFT1, FDPS, FDX1, FDX2, FDXR, FFAR1, FFAR4, FGF19, FGF21, FH, FHL2, FIG4, FIS1, FITM1, FITM2, FKBP1B, FKBP2, FMO1, FOXA2, FOXA3, FOXO1, FOXO3, FUT1, FUT2, FUT3, FUT4, FUT5, FUT6, FUT7, FUT9, G0S2, G6PC1, G6PC2, G6PC3, G6PD, GAA, GABARAPL1, GAD2, GADD45A, GAL3ST1, GALC, GALM, GAPDH, GAPDHS, GAS6, GATA4, GBA1, GBA2, GBGT1, GC, GCDH, GCG, GCGR, GCK, GCKR, GCLC, GCLM, GCNT2, GDE1, GDPD1, GDPD3, GDPD5, GDPGP1, GFAP, GFPT1, GGPS1, GGT1, GGT5, GGT6, GGT7, GH1, GHRHR, GHRL, GIP, GJB6, GK, GK2, GK3, GLA, GLB1, GLB1L, GLIPR1, GLS, GLS2, GLTP, GLUD1, GLUD2, GLUL, GLYCTK, GM2A, GNB3, GNPAT, GNPDA1, GNPDA2, GOT1, GOT2, GPAM, GPAT2, GPAT3, GPAT4, GPC3, GPCPD1, GPD1, GPD1L, GPD2, GPER1, GPI, GPLD1, GPR119, GPR27, GPR68, GPS2, GPX1, GPX2, GPX3, GPX4, GPX5, GPX6, GPX7, GRB10, GRHL1, GRHPR, GRIK5, GSDME, GSK3A, GSK3B, GSTM4, GSTZ1, GYS1, H2AZ1, H4C11, H6PD, HACD1, HACD2, HACD3, HACD4, HACL1, HADH, HADHA, HADHB, HAO2, HCCS, HDAC3, HECTD4, HELZ2, HEXA, HEXB, HIBCH, HIF1A, HIGD1A, HILPDA, HK1, HK2, HK3, HKDC1, HMGCL, HMGCLL1, HMGCR, HMGCS1, HMGCS2, HMGN3, HNF1A, HNRNPA1, HPGD, HPGDS, HSD11B1, HSD11B2, HSD17B1, HSD17B10, HSD17B11, HSD17B12, HSD17B13, HSD17B14, HSD17B2, HSD17B3, HSD17B4, HSD17B6, HSD17B7, HSD17B8, HSD3B1, HSD3B2, HSD3B7, HSDL2, HSP90AA1, HSPA5, HSPH1, HTD2, ICAM1, IDH1, IDH3B, IDH3G, IDI1, IDI2, IFI16, IGF1, IGF1R, IGF2, IGFBP3, IGFBP4, IGFBP5, IKBKB, IKBKG, IL1B, IL4I1, ILK, IMPACT, INMT, INPP4A, INPP4B, INPP5D, INPP5E, INPP5F, INPP5J, INPP5K, INPPL1, INS, INSIG1, INSIG2, INSR, IREB2, IRS1, IRS2, IRS4, ISL1, ITFG2, ITLN1, JAGN1, JAK2, JMJD7-PLA2G4B, KCNB1, KCNF1, KCNJ11, KDELR2, KDSR, KHK, KICS2, KIF5B, KIF5C, KLF15, KMT5A, KPNB1, KPTN, KYAT1, LBR, LCAT, LCLAT1, LCMT1, LCN1, LCN12, LCN15, LCN9, LDHA, LEP, LEPR, LGALS1, LGMN, LHB, LIN28A, LIPA, LIPC, LIPE, LIPF, LIPG, LIPH, LIPI, LNPEP, LPAR1, LPAR2, LPAR3, LPAR5, LPCAT1, LPCAT2, LPCAT3, LPCAT4, LPGAT1, LPIN1, LPIN2, LPIN3, LPL, LRP1, LRP2, LRP5, LSS, LTA4H, LTC4S, LYPLA1, LYPLA2, MAOA, MAP4K4, MAPK10, MAPK14, MAPK8, MAPK9, MAPKAPK2, MBOAT1, MBOAT2, MBOAT7, MBTPS1, MBTPS2, MCAT, MCEE, MDH1, MDH2, ME1, MECR, MED1, MED10, MED11, MED12, MED13, MED13L, MED14, MED15, MED16, MED17, MED18, MED19, MED20, MED21, MED22, MED23, MED24, MED25, MED26, MED27, MED28, MED29, MED30, MED31, MED4, MED6, MED7, MED8, MED9, MEF2A, MEN1, METAP1, MFSD2A, MGLL, MID1IP1, MIDN, MIF, MIGA1, MIGA2, MIX23, MLXIPL, MLYCD, MMAA, MMP1, MMUT, MOGAT1, MOGAT2, MOGAT3, MORC2, MPC2, MSMO1, MTF1, MTM1, MTMR1, MTMR10, MTMR12, MTMR14, MTMR2, MTMR3, MTMR4, MTMR6, MTMR7, MTMR8, MTMR9, MTOR, MVD, MVK, MYBBP1A, NADK, NAGA, NAMPT, NBN, NCAPH2, NCOA1, NCOA2, NCOA3, NCOA6, NCOR1, NCOR2, NDC1, NDUFAB1, NDUFAF2, NDUFB3, NEU1, NEU2, NEU3, NEU4, NEUROD1, NFE2L1, NFE2L2, NFKB1, NFKBIA, NFKBIB, NFKBIE, NFYA, NFYB, NFYC, NGFR, NIM1K, NISCH, NKX1-1, NME1, NME2, NOX4, NPAS2, NPY, NPY1R, NR1D1, NR1H2, NR1H3, NR1H4, NR4A3, NRF1, NSDHL, NTHL1, NUAK2, NUCKS1, NUDT19, NUP107, NUP133, NUP153, NUP155, NUP160, NUP188, NUP205, NUP210, NUP214, NUP35, NUP37, NUP42, NUP43, NUP50, NUP54, NUP58, NUP62, NUP85, NUP88, NUP93, NUP98, OAT, OCLN, OCRL, ODC1, OLAH, OLR1, OMA1, ONECUT1, OPA1, OPRK1, ORMDL1, ORMDL2, ORMDL3, OSBP, OSBPL10, OSBPL1A, OSBPL2, OSBPL3, OSBPL5, OSBPL6, OSBPL8, OSBPL9, OSTC, OSTN, OXCT1, OXCT2, PASK, PAX2, PAX6, PBK, PC, PCBD1, PCCA, PCCB, PCK1, PCK2, PCSK1, PCTP, PCYT1A, PCYT1B, PCYT2, PDHA1, PDHA2, PDHB, PDIA3, PDIA4, PDIA6, PDK1, PDK2, PDK3, PDK4, PDPK1, PDX1, PEA15, PECR, PEMT, PEX11A, PFKFB1, PFKFB2, PFKFB3, PFKFB4, PFKL, PFKM, PFKP, PGAM1, PGAM2, PGK1, PGK2, PGM1, PGM2, PGM2L1, PGM5, PGP, PGS1, PHKG2, PHLDA2, PHOSPHO1, PHPT1, PHYH, PI4K2A, PI4K2B, PI4KA, PI4KB, PIAS4, PICK1, PID1, PIGA, PIH1D1, PIK3C2A, PIK3C2B, PIK3C2G, PIK3C3, PIK3CA, PIK3CB, PIK3CD, PIK3CG, PIK3R1, PIK3R2, PIK3R3, PIK3R4, PIK3R5, PIK3R6, PIKFYVE, PIM3, PIP4K2A, PIP4K2B, PIP4K2C, PIP4P1, PIP5K1A, PIP5K1B, PIP5K1C, PISD, PITPNB, PITPNM1, PITPNM2, PITPNM3, PKLR, PKM, PLA1A, PLA2G10, PLA2G12A, PLA2G12B, PLA2G15, PLA2G1B, PLA2G2A, PLA2G2C, PLA2G2D, PLA2G2E, PLA2G2F, PLA2G3, PLA2G4A, PLA2G4B, PLA2G4C, PLA2G4D, PLA2G4E, PLA2G4F, PLA2G5, PLA2G6, PLA2R1, PLAAT1, PLAAT2, PLAAT3, PLAAT4, PLAAT5, PLB1, PLBD1, PLD1, PLD2, PLD3, PLD4, PLD6, PLEKHA1, PLEKHA2, PLEKHA3, PLEKHA4, PLEKHA5, PLEKHA6, PLEKHA8, PLIN1, PLIN2, PLIN3, PLK3, PLPP1, PLPP2, PLPP3, PLPP6, PLPPR1, PLPPR2, PLPPR3, PLPPR4, PLPPR5, PLTP, PMAIP1, PMVK, PNLIP, PNLIPRP1, PNLIPRP2, PNPLA2, PNPLA3, PNPLA4, PNPLA5, PNPLA6, PNPLA7, PNPLA8, POLG, POM121, POM121C, POMC, PON1, PON2, PON3, POU4F2, PPARA, PPARD, PPARG, PPARGC1A, PPARGC1B, PPEF2, PPIB, PPM1L, PPP1CA, PPP1CB, PPP1CC, PPP1R3A, PPP1R3B, PPP1R3D, PPP1R3E, PPP1R3F, PPP1R3G, PPP2CA, PPP2CB, PPP2R1A, PPP2R1B, PPP2R5D, PPP3CA, PPP3CB, PPT1, PPT2, PRAME, PRDX6, PREB, PRKAA1, PRKAA2, PRKAB1, PRKAB2, PRKACA, PRKACB, PRKACG, PRKAG1, PRKAG2, PRKAG3, PRKCB, PRKCE, PRKCI, PRKCQ, PRKCZ, PRKD1, PRKD2, PRKD3, PRKN, PRXL2B, PSAP, PSME1, PTDSS1, PTDSS2, PTEN, PTGDS, PTGES, PTGES2, PTGES3, PTGIS, PTGR1, PTGR2, PTGS1, PTGS2, PTH, PTPMT1, PTPN11, PTPN13, PTPRG, PTPRN, PTPRN2, PTS, PYCR1, PYCR2, PYCR3, PYGL, RAB11B, RAB11FIP2, RAB11FIP5, RAB14, RAB4A, RAB4B, RAB5A, RACK1, RAE1, RAF1, RAN, RANBP2, RAP1A, RAP1GDS1, RDH11, RDH16, REEP6, RELA, RELB, RETSAT, RFX6, RGL1, RGN, RHOQ, RIMKLA, RIMKLB, RNASEL, RORA, RORC, RPS6KB1, RRM2, RRP8, RTN2, RUFY1, RXRA, RXRB, RXRG, S100A10, S1PR1, S1PR2, S1PR3, S1PR4, S1PR5, SACM1L, SAMD8, SAR1B, SBF1, SBF2, SC5D, SCAP, SCD, SCD5, SCP2, SDHA, SDHC, SDHD, SEC11A, SEC11C, SEC13, SEC23A, SEC24A, SEC24B, SEC24C, SEC24D, SEH1L, SELENOI, SELENOS, SELENOT, SEMG1, SEPHS2, SERINC1, SERP1, SERPINF1, SESN1, SESN2, SESN3, SFN, SGK3, SGMS1, SGMS2, SGPL1, SGPP1, SGPP2, SH3GLB1, SIDT2, SIK1, SIK2, SIN3A, SIN3B, SIRT1, SLC10A1, SLC10A2, SLC1A2, SLC22A5, SLC25A1, SLC25A10, SLC25A11, SLC25A12, SLC25A13, SLC25A17, SLC25A20, SLC25A27, SLC27A1, SLC27A2, SLC27A3, SLC27A4, SLC27A5, SLC27A6, SLC29A1, SLC2A1, SLC2A3, SLC2A4, SLC2A8, SLC33A1, SLC35B1, SLC37A1, SLC37A2, SLC37A4, SLC3A2, SLC44A1, SLC44A2, SLC44A3, SLC44A4, SLC44A5, SLC45A3, SLC5A1, SLC5A10, SLC5A11, SLC5A2, SLC5A3, SLC5A4, SLC5A9, SLC9B2, SLCO1A2, SLCO1B1, SLCO1B3, SMARCA4, SMARCB1, SMARCD3, SMPD1, SMPD2, SMPD3, SMPD4, SMS, SOAT1, SOAT2, SOCS3, SORBS1, SORD, SORT1, SOX4, SP1, SPCS1, SPCS2, SPCS3, SPHK1, SPHK2, SPTLC1, SPTLC2, SPTLC3, SPTSSA, SPTSSB, SQLE, SRC, SRD5A1, SRD5A2, SRD5A3, SREBF1, SREBF2, SRF, SRI, ST3GAL1, ST3GAL2, ST3GAL3, ST3GAL4, ST3GAL5, ST3GAL6, ST6GALNAC3, ST6GALNAC4, ST6GALNAC5, ST6GALNAC6, ST8SIA1, ST8SIA5, STAR, STARD10, STARD3, STARD3NL, STARD4, STARD5, STARD6, STARD7, STAT3, STK11, STS, STX4, STXBP3, STXBP4, SUCLA2, SUCLG1, SUCLG2, SULT1E1, SULT2A1, SULT2B1, SUMF1, SUMF2, SUMO2, SYBU, SYNJ1, SYNJ2, SZT2, TBC1D4, TBL1X, TBL1XR1, TBL2, TBXAS1, TDO2, TECR, TECRL, TERT, TFAP2B, TFF3, TFRC, TGIF1, TGS1, TH, THEM4, THEM5, THRAP3, THRSP, TIAM1, TIAM2, TIGAR, TIPE1, TIPE2, TIPE3, TKFC, TKTL1, TM7SF2, TMEM86B, TNF, TNFAIP8, TNFRSF1A, TNFRSF1B, TNFRSF21, TP53, TP53INP2, TPI1, TPR, TPTE, TPTE2, TRA2B, TRADD, TRAF2, TRARG1, TRIB3, TRIP10, TRPM4, TRPS1, TSC1, TSPO, TSPOAP1, TWNK, TXNIP, TXNRD1, UBC, UBE2I, UBE2L6, UCP1, UCP2, UGCG, UGDH, UGP2, UGT1A1, UGT1A10, UGT1A3, UGT1A4, UGT1A5, UGT1A6, UGT1A7, UGT1A8, UGT1A9, UGT2A1, UGT2A3, UGT2B10, UGT2B11, UGT2B15, UGT2B17, UGT2B28, UGT2B4, UGT2B7, UGT8, UNC13B, UPP1, UROD, UROS, USF1, USF2, VAC14, VAMP2, VAPA, VAPB, VDR, VNN1, VSNL1, WDR35, WDTC1, XBP1, YES1, YWHAB, YWHAE, YWHAG, YWHAH, YWHAQ, YWHAZ, ZAP70, ZBTB20, ZC3H12A, ZMPSTE24, ZNF236

Column: Table_2.XLSX-CGGA-A4GALT
Caption: Click here for additional data file
Genes (1301): AAAS, AACS, AADAT, ABCA1, ABCB4, ABCC1, ABCC3, ABCC8, ABCD1, ABHD3, ABHD4, ABHD5, ABO, ACAA1, ACAA2, ACACA, ACACB, ACAD10, ACAD11, ACADL, ACADM, ACADS, ACADSB, ACADVL, ACAT1, ACAT2, ACBD4, ACBD5, ACBD6, ACBD7, ACER2, ACER3, ACHE, ACLY, ACO2, ACOT1, ACOT11, ACOT12, ACOT13, ACOT2, ACOT4, ACOT6, ACOT7, ACOT8, ACOT9, ACOX1, ACOX2, ACOX3, ACOXL, ACP6, ACSBG1, ACSBG2, ACSF2, ACSF3, ACSL1, ACSL3, ACSL4, ACSL5, ACSL6, ACSM3, ACSS1, ACSS3, ACTN3, ADCY5, ADCY8, ADH1B, ADH1C, ADH5, ADIPOR1, ADIPOR2, ADPGK, ADPRM, ADRA2A, ADSL, AGER, AGK, AGMO, AGPAT1, AGPAT2, AGPAT3, AGPAT4, AGPAT5, AGPS, AGRP, AGT, AHR, AHRR, AIFM1, AKR1A1, AKR1B1, AKR1B15, AKR1C1, AKR1C2, AKR1C3, AKT1, AKT2, AKT3, ALAD, ALAS1, ALB, ALDH1A1, ALDH1B1, ALDH2, ALDH3A1, ALDH3A2, ALDH3B1, ALDH5A1, ALDH7A1, ALDH9A1, ALDOA, ALDOB, ALDOC, ALOX12, ALOX12B, ALOX15, ALOX15B, ALOX5, ALOX5AP, ALOXE3, AMACR, ANGPTL4, ANKRD1, ANLN, ANO1, AOC3, APEX1, APOA1, APOD, APPL1, APPL2, AQP3, AQP7, ARF1, ARF3, ARNT, ARNT2, ARPP19, ARRB1, ARSA, ARSB, ARSD, ARSF, ARSG, ARSI, ARSJ, ARSK, ARSL, ART3, ARV1, ASAH1, ASAH2, ASIP, ASNS, ASPSCR1, ATF4, ATG14, AUH, B3GALNT1, B3GALT1, B3GALT2, B3GALT4, B3GALT5, B3GNT2, B3GNT4, B3GNT5, B4GALNT1, B4GALT1, B4GALT2, B4GALT3, B4GALT4, B4GALT6, BAAT, BAD, BAIAP3, BCHE, BCKDHB, BCL2, BDH1, BDH2, BECN1, BHLHA15, BLVRA, BMAL1, BMPR1B, BMX, BPGM, BPHL, BRAF, BRAT1, BRS3, BRSK2, C1QTNF1, C1QTNF2, C2CD2L, C2CD5, C3, CA2, CA4, CACNB3, CALR, CAMKK1, CAMKK2, CANX, CAPN10, CARM1, CARTPT, CAV1, CBL, CBR1, CBR3, CBR4, CCNC, CCPG1, CD1D, CD36, CDIPT, CDK1, CDK16, CDK19, CDK8, CDS1, CDS2, CDT1, CEL, CEPT1, CERK, CERS1, CERS2, CERS3, CERS4, CERS5, CERS6, CERT1, CFTR, CH25H, CHD9, CHKA, CHKB, CHPT1, CHUK, CIDEA, CIDEC, CLGN, CLIP3, CLOCK, CLTCL1, COMT, COX11, CPEB4, CPNE1, CPNE3, CPNE6, CPNE7, CPOX, CPT1A, CPT1B, CPT1C, CPT2, CRAT, CREBBP, CREBL2, CREM, CRH, CRLS1, CROT, CRYZ, CSNK1G2, CSNK2A1, CSNK2A2, CSNK2B, CTSA, CUBN, CXCL2, CYBA, CYP11A1, CYP17A1, CYP19A1, CYP1A1, CYP1B1, CYP21A2, CYP24A1, CYP27A1, CYP27B1, CYP2A7, CYP2C8, CYP2D6, CYP2E1, CYP2J2, CYP2R1, CYP2U1, CYP39A1, CYP3A4, CYP3A43, CYP3A5, CYP46A1, CYP4A11, CYP4B1, CYP4F11, CYP4F12, CYP4F2, CYP4F22, CYP4F3, CYP51A1, CYP7A1, CYP7B1, CYP8B1, D2HGDH, DBI, DCXR, DDHD1, DDHD2, DDIT4, DECR1, DECR2, DEGS1, DEGS2, DGAT1, DGAT2, DGKA, DGKB, DGKD, DGKE, DGKG, DGKH, DGKI, DGKQ, DGKZ, DHCR24, DHCR7, DHRS7B, DLAT, DLD, DLST, DNAJB11, DNAJC3, DNM1L, DPEP1, DPEP2, DPEP3, DPP4, DRD1, DUSP12, DYNLL1, DYRK2, EBP, ECH1, ECHS1, ECI1, ECI2, EDN1, EDNRA, EFNA5, EHHADH, EIF2AK3, ELF3, ELOVL1, ELOVL2, ELOVL3, ELOVL4, ELOVL5, ELOVL6, ELOVL7, ENDOG, ENO1, ENO2, ENO3, ENPP1, ENPP6, ENY2, EP300, EPHA5, EPHX1, EPHX2, EPM2AIP1, ERN1, ERP29, ESRRA, ESRRB, ESYT1, ESYT2, ESYT3, ETFDH, ETNK1, ETNK2, ETNPPL, FA2H, FAAH, FAAH2, FABP3, FABP4, FABP5, FABP6, FABP7, FADS1, FADS2, FAM120B, FAR1, FAR2, FASN, FBP1, FDFT1, FDPS, FDX1, FDXR, FFAR1, FFAR4, FH, FHL2, FIG4, FIS1, FITM1, FITM2, FKBP1B, FKBP2, FMO1, FOXA3, FOXO1, FOXO3, FUT1, FUT2, FUT3, FUT4, FUT5, FUT7, FUT9, G0S2, G6PC1, G6PC2, G6PC3, G6PD, GAA, GABARAPL1, GAD2, GADD45A, GAL3ST1, GALC, GALM, GAPDH, GAS6, GATA4, GBA1, GBA2, GBGT1, GCDH, GCGR, GCK, GCKR, GCLC, GCLM, GCNT2, GDE1, GDPD1, GDPD3, GDPD5, GDPGP1, GFAP, GFPT1, GGPS1, GGT1, GGT5, GGT7, GHRHR, GHRL, GJB6, GK, GLA, GLB1, GLB1L, GLIPR1, GLS, GLS2, GLTP, GLUD1, GLUD2, GLUL, GLYCTK, GM2A, GNB3, GNPAT, GNPDA1, GNPDA2, GOT1, GOT2, GPAM, GPAT2, GPC3, GPCPD1, GPD1, GPD1L, GPD2, GPER1, GPI, GPLD1, GPR27, GPR68, GPS2, GPX1, GPX2, GPX3, GPX4, GPX7, GRB10, GRHL1, GRHPR, GRIK5, GSK3A, GSK3B, GSTM4, GSTZ1, GYS1, H2AZ1, H4C11, H6PD, HACL1, HADH, HADHA, HADHB, HAO2, HCCS, HDAC3, HECTD4, HELZ2, HEXA, HEXB, HIBCH, HIF1A, HIGD1A, HILPDA, HK1, HK2, HK3, HKDC1, HMGCL, HMGCLL1, HMGCR, HMGCS1, HMGN3, HNF1A, HNRNPA1, HPGD, HPGDS, HSD11B1, HSD11B2, HSD17B1, HSD17B10, HSD17B11, HSD17B12, HSD17B13, HSD17B14, HSD17B3, HSD17B4, HSD17B6, HSD17B7, HSD17B8, HSD3B7, HSDL2, HSP90AA1, HSPA5, HSPH1, ICAM1, IDH1, IDH3B, IDH3G, IDI1, IFI16, IGF1, IGF1R, IGF2, IGFBP3, IGFBP4, IGFBP5, IKBKB, IKBKG, IL1B, IL4I1, ILK, IMPACT, INMT, INPP4A, INPP4B, INPP5D, INPP5E, INPP5F, INPP5J, INPP5K, INPPL1, INSIG1, INSIG2, INSR, IREB2, IRS1, IRS2, IRS4, ITFG2, JAGN1, JAK2, JMJD7-PLA2G4B, KCNB1, KCNF1, KCNJ11, KDELR2, KDSR, KHK, KICS2, KIF5B, KIF5C, KLF15, KPNB1, KPTN, LBR, LCAT, LCLAT1, LCMT1, LCN12, LCN15, LCN9, LDHA, LEPR, LGALS1, LGMN, LHB, LIN28A, LIPA, LIPC, LIPE, LIPG, LIPH, LNPEP, LPAR1, LPAR2, LPAR3, LPAR5, LPCAT1, LPCAT2, LPCAT3, LPCAT4, LPGAT1, LPIN1, LPIN2, LPIN3, LPL, LRP1, LRP2, LRP5, LSS, LTA4H, LTC4S, LYPLA1, LYPLA2, MAOA, MAP4K4, MAPK10, MAPK14, MAPK8, MAPK9, MAPKAPK2, MBOAT1, MBOAT2, MBOAT7, MBTPS1, MBTPS2, MCAT, MCEE, MDH1, MDH2, ME1, MECR, MED1, MED10, MED11, MED12, MED13, MED13L, MED14, MED15, MED16, MED17, MED18, MED19, MED20, MED21, MED22, MED23, MED24, MED25, MED26, MED27, MED28, MED29, MED30, MED31, MED4, MED6, MED7, MED8, MED9, MEF2A, MEN1, METAP1, MFSD2A, MGLL, MID1IP1, MIDN, MIF, MIX23, MLXIPL, MLYCD, MMAA, MMP1, MORC2, MPC2, MSMO1, MTF1, MTM1, MTMR1, MTMR10, MTMR12, MTMR14, MTMR2, MTMR3, MTMR4, MTMR6, MTMR7, MTMR8, MTMR9, MTOR, MVD, MVK, MYBBP1A, NADK, NAGA, NAMPT, NBN, NCAPH2, NCOA1, NCOA2, NCOA3, NCOA6, NCOR1, NCOR2, NDC1, NDUFAB1, NDUFAF2, NDUFB3, NEU1, NEU3, NEU4, NEUROD1, NFE2L1, NFE2L2, NFKB1, NFKBIA, NFKBIB, NFKBIE, NFYA, NFYB, NFYC, NGFR, NISCH, NME1, NME2, NOX4, NPAS2, NPY, NPY1R, NR1D1, NR1H2, NR1H3, NR1H4, NR4A3, NRF1, NSDHL, NTHL1, NUAK2, NUCKS1, NUDT19, NUP107, NUP133, NUP153, NUP155, NUP160, NUP188, NUP205, NUP210, NUP214, NUP35, NUP37, NUP42, NUP43, NUP50, NUP54, NUP62, NUP85, NUP88, NUP93, NUP98, OAT, OCLN, OCRL, ODC1, OLAH, OLR1, OMA1, ONECUT1, OPA1, OPRK1, ORMDL1, ORMDL2, ORMDL3, OSBP, OSBPL10, OSBPL1A, OSBPL2, OSBPL3, OSBPL5, OSBPL6, OSBPL8, OSBPL9, OSTC, OSTN, OXCT1, OXCT2, PASK, PAX2, PAX6, PBK, PC, PCBD1, PCCA, PCCB, PCK1, PCK2, PCSK1, PCTP, PCYT1A, PCYT1B, PCYT2, PDHA1, PDHB, PDIA3, PDIA4, PDIA6, PDK1, PDK2, PDK3, PDK4, PDPK1, PEA15, PECR, PEMT, PEX11A, PFKFB1, PFKFB2, PFKFB3, PFKFB4, PFKL, PFKM, PFKP, PGAM1, PGAM2, PGK1, PGM1, PGM2, PGM2L1, PGM5, PGP, PGS1, PHKG2, PHLDA2, PHOSPHO1, PHPT1, PHYH, PI4K2B, PI4KA, PI4KB, PIAS4, PICK1, PID1, PIGA, PIH1D1, PIK3C2A, PIK3C2B, PIK3C2G, PIK3C3, PIK3CA, PIK3CB, PIK3CD, PIK3CG, PIK3R1, PIK3R3, PIK3R4, PIK3R5, PIK3R6, PIKFYVE, PIM3, PIP4K2A, PIP4K2B, PIP4K2C, PIP5K1A, PIP5K1B, PIP5K1C, PISD, PITPNB, PITPNM1, PITPNM2, PITPNM3, PKLR, PKM, PLA1A, PLA2G12A, PLA2G15, PLA2G1B, PLA2G2A, PLA2G2C, PLA2G2D, PLA2G4A, PLA2G4B, PLA2G4C, PLA2G5, PLA2G6, PLA2R1, PLB1, PLBD1, PLD1, PLD2, PLD3, PLD4, PLD6, PLEKHA1, PLEKHA2, PLEKHA3, PLEKHA4, PLEKHA5, PLEKHA6, PLEKHA8, PLIN1, PLIN2, PLIN3, PLK3, PLTP, PMAIP1, PMVK, PNPLA2, PNPLA3, PNPLA4, PNPLA5, PNPLA6, PNPLA7, PNPLA8, POLG, POM121, POM121C, POMC, PON1, PON2, PON3, POU4F2, PPARA, PPARD, PPARG, PPARGC1A, PPARGC1B, PPEF2, PPIB, PPM1L, PPP1CA, PPP1CB, PPP1CC, PPP1R3B, PPP1R3D, PPP1R3E, PPP1R3F, PPP1R3G, PPP2CA, PPP2CB, PPP2R1A, PPP2R1B, PPP2R5D, PPP3CA, PPP3CB, PPT1, PPT2, PRAME, PRDX6, PREB, PRKAA1, PRKAA2, PRKAB1, PRKAB2, PRKACA, PRKACB, PRKAG1, PRKAG2, PRKCB, PRKCE, PRKCI, PRKCQ, PRKCZ, PRKD1, PRKD2, PRKD3, PSAP, PSME1, PTDSS1, PTDSS2, PTEN, PTGDS, PTGES, PTGES2, PTGES3, PTGIS, PTGR1, PTGR2, PTGS1, PTGS2, PTPMT1, PTPN11, PTPN13, PTPRG, PTPRN, PTPRN2, PTS, PYCR1, PYCR2, PYGL, RAB11B, RAB11FIP2, RAB11FIP5, RAB14, RAB4A, RAB4B, RAB5A, RAE1, RAF1, RAN, RANBP2, RAP1A, RAP1GDS1, RDH11, RDH16, REEP6, RELA, RELB, RETSAT, RGL1, RGN, RHOQ, RIMKLA, RIMKLB, RNASEL, RORA, RORC, RPS6KB1, RRM2, RRP8, RTN2, RUFY1, RXRA, RXRB, RXRG, S100A10, S1PR1, S1PR2, S1PR3, S1PR4, S1PR5, SACM1L, SAMD8, SAR1B, SBF1, SBF2, SC5D, SCAP, SCD, SCD5, SCP2, SDHA, SDHC, SEC11A, SEC11C, SEC13, SEC23A, SEC24A, SEC24B, SEC24C, SEC24D, SEH1L, SEPHS2, SERINC1, SERP1, SERPINF1, SESN1, SESN2, SESN3, SFN, SGK3, SGMS1, SGMS2, SGPL1, SGPP1, SGPP2, SH3GLB1, SIDT2, SIK1, SIK2, SIN3A, SIN3B, SIRT1, SLC1A2, SLC22A5, SLC25A1, SLC25A11, SLC25A12, SLC25A13, SLC25A17, SLC25A20, SLC25A27, SLC27A1, SLC27A2, SLC27A3, SLC27A4, SLC27A5, SLC27A6, SLC29A1, SLC2A1, SLC2A3, SLC2A4, SLC2A8, SLC33A1, SLC35B1, SLC37A1, SLC37A2, SLC37A4, SLC3A2, SLC44A1, SLC44A2, SLC44A3, SLC44A4, SLC44A5, SLC45A3, SLC5A1, SLC5A10, SLC5A11, SLC5A2, SLC5A4, SLC5A9, SLC9B2, SLCO1A2, SMARCA4, SMARCB1, SMARCD3, SMPD1, SMPD2, SMPD3, SMPD4, SMS, SOAT1, SOCS3, SORBS1, SORD, SORT1, SOX4, SP1, SPCS1, SPCS2, SPCS3, SPHK1, SPHK2, SPTLC1, SPTLC2, SPTLC3, SPTSSA, SPTSSB, SQLE, SRC, SRD5A1, SRD5A2, SRD5A3, SREBF1, SREBF2, SRF, SRI, ST3GAL1, ST3GAL2, ST3GAL3, ST3GAL4, ST3GAL5, ST3GAL6, ST6GALNAC3, ST6GALNAC4, ST6GALNAC5, ST6GALNAC6, ST8SIA1, ST8SIA5, STAR, STARD10, STARD3, STARD3NL, STARD4, STARD5, STARD6, STARD7, STAT3, STK11, STS, STX4, STXBP3, STXBP4, SUCLA2, SUCLG1, SUCLG2, SULT2B1, SUMF1, SUMF2, SUMO2, SYBU, SYNJ1, SYNJ2, SZT2, TBC1D4, TBL1X, TBL1XR1, TBL2, TBXAS1, TDO2, TECR, TERT, TFAP2B, TFF3, TFRC, TGIF1, TGS1, TH, THEM4, THRAP3, THRSP, TIAM1, TIAM2, TIPE1, TIPE2, TIPE3, TKTL1, TM7SF2, TMEM86B, TNF, TNFAIP8, TNFRSF1A, TNFRSF1B, TNFRSF21, TP53, TP53INP2, TPI1, TPR, TPTE2, TRA2B, TRADD, TRAF2, TRIB3, TRIP10, TRPM4, TRPS1, TSC1, TSPO, TXNIP, TXNRD1, UBC, UBE2I, UBE2L6, UCP2, UGCG, UGDH, UGP2, UGT8, UNC13B, UPP1, UROD, UROS, USF1, USF2, VAC14, VAMP2, VAPA, VAPB, VDR, VNN1, VSNL1, WDR35, WDTC1, XBP1, YES1, YWHAB, YWHAE, YWHAG, YWHAH, YWHAQ, YWHAZ, ZAP70, ZBTB20, ZC3H12A, ZMPSTE24, ZNF236

Column: Table_2.XLSX-GSE13041-A4GALT
Caption: Click here for additional data file
Genes (1173): AAAS, AACS, ABCA1, ABCB11, ABCB4, ABCC1, ABCC3, ABCC8, ABCD1, ABHD3, ABHD4, ABHD5, ABO, ACAA1, ACAA2, ACACA, ACACB, ACAD10, ACADL, ACADM, ACADS, ACADSB, ACADVL, ACAT1, ACAT2, ACBD4, ACHE, ACLY, ACO2, ACOT11, ACOT13, ACOT7, ACOT8, ACOT9, ACOX1, ACOX2, ACOX3, ACOXL, ACP6, ACSBG1, ACSBG2, ACSF2, ACSL1, ACSL3, ACSL4, ACSL5, ACSL6, ACSM3, ACSS3, ACTN3, ADCY8, ADH1A, ADH1B, ADH1C, ADH5, ADH6, ADH7, ADIPOQ, ADIPOR1, ADIPOR2, ADPGK, ADPRM, ADRA2A, ADSL, AGER, AGK, AGPAT1, AGPAT2, AGPAT3, AGPAT4, AGPAT5, AGPS, AGRP, AGT, AHR, AIFM1, AKR1A1, AKR1B1, AKR1C1, AKR1C3, AKR1C4, AKR1D1, AKT1, AKT2, AKT3, ALAD, ALAS1, ALB, ALDH1A1, ALDH1B1, ALDH2, ALDH3A1, ALDH3A2, ALDH3B1, ALDH3B2, ALDH5A1, ALDH7A1, ALDH9A1, ALDOA, ALDOB, ALDOC, ALOX12, ALOX12B, ALOX15, ALOX15B, ALOX5, ALOX5AP, ALOXE3, ALPI, AMACR, ANGPTL4, ANKRD1, ANO1, AOC3, APEX1, APOA1, APOA2, APOC3, APOD, APPL1, APPL2, AQP3, ARF3, ARNT, ARNT2, ARPP19, ARRB1, ARSA, ARSB, ARSD, ARSF, ARSJ, ARSL, ART3, ASAH1, ASIP, ASNS, ASPSCR1, ATF4, ATG14, AUH, B3GALNT1, B3GALT1, B3GALT2, B3GALT4, B3GALT5, B3GNT2, B3GNT3, B3GNT4, B4GALNT1, B4GALT1, B4GALT2, B4GALT3, B4GALT4, B4GALT6, BAAT, BAD, BAIAP3, BCHE, BCKDHB, BCL2, BDH1, BDH2, BECN1, BLVRA, BMAL1, BMPR1B, BMX, BPGM, BPHL, BRS3, BRSK2, C1QTNF1, C2CD2L, C2CD5, C3, CA2, CA4, CA6, CACNB3, CALR, CAMKK2, CANX, CAPN10, CARM1, CARTPT, CASR, CAV1, CBL, CBR1, CBR3, CBR4, CCNC, CCPG1, CD1D, CD36, CDIPT, CDK1, CDK16, CDK19, CDK8, CDS1, CDS2, CDT1, CEL, CEPT1, CERK, CERS2, CERS4, CERS6, CERT1, CFTR, CGA, CH25H, CHAT, CHD9, CHKA, CHKB, CHPT1, CHUK, CIDEA, CIDEC, CLGN, CLIP3, CLOCK, CLTCL1, CMA1, COMT, COX11, CPB2, CPNE1, CPNE3, CPNE6, CPNE7, CPOX, CPT1A, CPT2, CPTP, CRAT, CREBBP, CREBL2, CREM, CRH, CROT, CRYZ, CSNK1G2, CSNK2A1, CSNK2A2, CSNK2B, CTSA, CUBN, CXCL2, CYBA, CYP11A1, CYP11B1, CYP11B2, CYP17A1, CYP19A1, CYP1A1, CYP1A2, CYP1B1, CYP24A1, CYP27A1, CYP27B1, CYP2A13, CYP2A7, CYP2B6, CYP2C18, CYP2C19, CYP2C8, CYP2C9, CYP2D6, CYP2E1, CYP2F1, CYP2J2, CYP2R1, CYP2U1, CYP39A1, CYP3A4, CYP3A43, CYP3A5, CYP46A1, CYP4A11, CYP4B1, CYP4F11, CYP4F12, CYP4F2, CYP4F3, CYP4F8, CYP7A1, CYP7B1, DBI, DCXR, DDHD2, DDIT4, DECR1, DECR2, DEGS1, DGAT1, DGKA, DGKB, DGKD, DGKE, DGKG, DGKH, DGKI, DGKQ, DGKZ, DHCR24, DHCR7, DHRS7B, DLAT, DLD, DLST, DNAJC3, DNM1L, DPEP1, DPEP2, DPEP3, DPP4, DRD1, DUSP12, DYNLL1, DYRK2, EBP, ECH1, ECHS1, ECI1, ECI2, EDN1, EDNRA, EFNA5, EHHADH, EIF2AK3, ELF3, ELOVL2, ELOVL4, ELOVL5, ELOVL6, ENDOG, ENO1, ENO2, ENO3, ENPP1, ENY2, EP300, EPHA5, EPHX1, EPHX2, EPM2AIP1, ERN1, ERP29, ESRRA, ESRRB, ESYT1, ETFDH, ETNK1, ETNK2, ETNPPL, FA2H, FAAH, FABP1, FABP2, FABP3, FABP4, FABP5, FABP6, FABP7, FADS2, FAR2, FASN, FBP1, FBP2, FDFT1, FDPS, FDX1, FDXR, FGF21, FH, FHL2, FIG4, FIS1, FKBP1B, FKBP2, FMO1, FOXA2, FOXO1, FOXO3, FUT1, FUT2, FUT3, FUT4, FUT5, FUT6, FUT7, FUT9, G0S2, G6PC1, G6PC2, G6PC3, G6PD, GAA, GABARAPL1, GAD2, GADD45A, GAL3ST1, GALC, GAPDH, GAPDHS, GAS6, GATA4, GC, GCDH, GCG, GCGR, GCK, GCKR, GCLC, GCLM, GCNT2, GDE1, GDPD3, GDPD5, GFAP, GFPT1, GGPS1, GGT5, GH1, GHRHR, GIP, GK, GK2, GK3, GLA, GLB1L, GLIPR1, GLS, GLS2, GLTP, GLUD1, GLUD2, GLUL, GM2A, GNB3, GNPAT, GNPDA1, GOT1, GOT2, GPC3, GPD1, GPD1L, GPD2, GPER1, GPI, GPLD1, GPR27, GPR68, GPS2, GPX1, GPX2, GPX3, GPX4, GPX5, GPX7, GRB10, GRHPR, GRIK5, GSK3A, GSK3B, GSTM4, GSTZ1, GYS1, H2AZ1, H4C11, H6PD, HADH, HADHA, HADHB, HAO2, HCCS, HDAC3, HECTD4, HEXA, HEXB, HIBCH, HIF1A, HIGD1A, HILPDA, HK1, HK2, HK3, HKDC1, HMGCL, HMGCR, HMGCS1, HMGCS2, HMGN3, HNF1A, HNRNPA1, HPGD, HPGDS, HSD11B1, HSD11B2, HSD17B1, HSD17B10, HSD17B11, HSD17B12, HSD17B14, HSD17B2, HSD17B3, HSD17B4, HSD17B6, HSD17B7, HSD17B8, HSD3B1, HSD3B2, HSDL2, HSP90AA1, HSPA5, HSPH1, ICAM1, IDH1, IDH3B, IDH3G, IDI1, IFI16, IGF1, IGF1R, IGFBP3, IGFBP4, IGFBP5, IGK, IKBKB, IKBKG, IL1B, ILK, IMPACT, INPP4A, INPP4B, INPP5D, INPP5E, INPP5F, INPP5J, INPP5K, INPPL1, INS, INSIG1, INSIG2, INSR, IREB2, IRS1, IRS2, IRS4, ISL1, ITFG2, JAK2, KCNB1, KCNF1, KDELR2, KDSR, KHK, KIF5B, KIF5C, KLF15, KPNB1, KPTN, LBR, LCAT, LCMT1, LCN1, LDHA, LEP, LGALS1, LGMN, LIN28A, LIPA, LIPC, LIPE, LIPF, LIPG, LNPEP, LPAR1, LPAR2, LPAR3, LPCAT1, LPCAT3, LPCAT4, LPGAT1, LPIN1, LPIN2, LPL, LRP1, LRP2, LRP5, LSS, LTC4S, LYPLA1, LYPLA2, MAOA, MAP4K4, MAPK10, MAPK14, MAPK8, MAPK9, MAPKAPK2, MBOAT2, MBOAT7, MBTPS1, MBTPS2, MCAT, MDH1, MDH2, ME1, MECR, MED1, MED12, MED13, MED13L, MED14, MED15, MED16, MED17, MED20, MED22, MED23, MED24, MED25, MED27, MED28, MED31, MED4, MED6, MED7, MED8, MED9, MEF2A, MEN1, METAP1, MGLL, MID1IP1, MIF, MLXIPL, MLYCD, MMP1, MOGAT2, MORC2, MPC2, MSMO1, MTF1, MTM1, MTMR1, MTMR10, MTMR12, MTMR14, MTMR2, MTMR3, MTMR4, MTMR6, MTMR7, MTMR9, MTOR, MVD, MVK, MYBBP1A, NADK, NAGA, NAMPT, NBN, NCAPH2, NCOA1, NCOA2, NCOA3, NCOA6, NCOR1, NCOR2, NDC1, NDUFAB1, NDUFB3, NEU1, NEU2, NEU3, NEUROD1, NFE2L1, NFE2L2, NFKB1, NFKBIA, NFKBIB, NFKBIE, NFYA, NFYB, NFYC, NGFR, NISCH, NME1, NOX4, NPAS2, NPY, NPY1R, NR1H2, NR1H3, NR1H4, NR4A3, NRF1, NSDHL, NTHL1, NUCKS1, NUP107, NUP133, NUP153, NUP155, NUP160, NUP188, NUP205, NUP210, NUP214, NUP37, NUP42, NUP43, NUP50, NUP54, NUP62, NUP85, NUP88, NUP93, NUP98, OAT, OCLN, OCRL, ODC1, OLAH, OLR1, ONECUT1, OPA1, OPRK1, ORMDL2, OSBP, OSBPL10, OSBPL1A, OSBPL2, OSBPL3, OSBPL8, OSBPL9, OXCT1, OXCT2, PASK, PAX2, PAX6, PBK, PC, PCBD1, PCCA, PCCB, PCK1, PCK2, PCSK1, PCTP, PCYT1A, PCYT1B, PCYT2, PDHA1, PDHA2, PDHB, PDIA3, PDIA4, PDIA6, PDK1, PDK2, PDK3, PDK4, PDPK1, PDX1, PEA15, PECR, PEMT, PEX11A, PFKFB1, PFKFB2, PFKFB3, PFKFB4, PFKL, PFKM, PFKP, PGAM1, PGAM2, PGK1, PGK2, PGM1, PGM5, PGP, PGS1, PHKG2, PHLDA2, PHYH, PI4K2A, PI4KA, PI4KB, PIAS4, PICK1, PID1, PIGA, PIH1D1, PIK3C2A, PIK3C2B, PIK3C2G, PIK3C3, PIK3CA, PIK3CB, PIK3CD, PIK3CG, PIK3R1, PIK3R2, PIK3R3, PIK3R4, PIK3R5, PIKFYVE, PIP4K2A, PIP4K2B, PIP4K2C, PIP5K1A, PIP5K1B, PIP5K1C, PITPNB, PITPNM1, PITPNM3, PKLR, PKM, PLA1A, PLA2G12A, PLA2G15, PLA2G1B, PLA2G2A, PLA2G2D, PLA2G2E, PLA2G2F, PLA2G3, PLA2G4A, PLA2G4C, PLA2G5, PLA2G6, PLA2R1, PLBD1, PLD1, PLD2, PLD3, PLEKHA1, PLEKHA2, PLEKHA4, PLEKHA5, PLEKHA6, PLIN1, PLIN2, PLIN3, PLK3, PLTP, PMAIP1, PMVK, PNLIP, PNLIPRP1, PNLIPRP2, PNPLA2, PNPLA3, PNPLA4, PNPLA6, POLG, POM121, POM121C, POMC, PON1, PON2, PON3, POU4F2, PPARA, PPARD, PPARG, PPARGC1A, PPEF2, PPIB, PPP1CA, PPP1CB, PPP1CC, PPP1R3A, PPP1R3D, PPP2CA, PPP2CB, PPP2R1A, PPP2R1B, PPP2R5D, PPP3CA, PPP3CB, PPT1, PRAME, PRDX6, PREB, PRKAA1, PRKAA2, PRKAB1, PRKAB2, PRKACA, PRKACB, PRKACG, PRKAG1, PRKAG2, PRKCB, PRKCE, PRKCI, PRKCQ, PRKCZ, PRKD1, PRKD2, PRKD3, PSAP, PSME1, PTDSS1, PTDSS2, PTEN, PTGDS, PTGES, PTGES2, PTGES3, PTGIS, PTGS1, PTGS2, PTH, PTPN11, PTPN13, PTPRG, PTPRN, PTPRN2, PTS, PYCR1, PYGL, RAB11B, RAB11FIP2, RAB11FIP5, RAB14, RAB5A, RAE1, RAF1, RAN, RANBP2, RAP1A, RAP1GDS1, RDH11, RDH16, RELA, RELB, RETSAT, RGL1, RGN, RHOQ, RNASEL, RORA, RORC, RPS6KB1, RRM2, RRP8, RTN2, RUFY1, RXRA, RXRB, RXRG, S100A10, S1PR1, S1PR2, S1PR4, S1PR5, SACM1L, SAR1B, SBF1, SC5D, SCAP, SCD, SCD5, SCP2, SDHA, SDHC, SDHD, SEC11A, SEC13, SEC23A, SEC24A, SEC24B, SEC24C, SEC24D, SEH1L, SEMG1, SEPHS2, SERINC1, SERP1, SERPINF1, SESN1, SFN, SGMS1, SGPL1, SGPP1, SH3GLB1, SIDT2, SIK1, SIK2, SIN3B, SIRT1, SLC10A1, SLC10A2, SLC1A2, SLC22A5, SLC25A1, SLC25A10, SLC25A11, SLC25A12, SLC25A13, SLC25A17, SLC25A20, SLC27A2, SLC27A3, SLC27A5, SLC27A6, SLC29A1, SLC2A1, SLC2A3, SLC2A4, SLC2A8, SLC33A1, SLC35B1, SLC37A1, SLC37A4, SLC3A2, SLC44A1, SLC44A4, SLC5A1, SLC5A2, SLC5A3, SLC5A4, SLCO1A2, SLCO1B1, SLCO1B3, SMARCA4, SMARCB1, SMARCD3, SMPD1, SMPD2, SMPD3, SMS, SOAT1, SOAT2, SOCS3, SORBS1, SORD, SORT1, SOX4, SP1, SPCS1, SPCS2, SPCS3, SPHK1, SPHK2, SPTLC1, SPTLC2, SPTLC3, SPTSSA, SQLE, SRC, SRD5A1, SRD5A2, SRD5A3, SREBF1, SREBF2, SRF, SRI, ST3GAL1, ST3GAL2, ST3GAL4, ST3GAL5, ST3GAL6, ST6GALNAC4, ST6GALNAC5, ST8SIA1, ST8SIA5, STAR, STARD3, STARD5, STARD7, STAT3, STK11, STS, STX4, STXBP3, SUCLA2, SUCLG1, SUCLG2, SULT1E1, SULT2A1, SULT2B1, SYBU, SYNJ1, SYNJ2, SZT2, TBC1D4, TBL1X, TBL1XR1, TBL2, TBXAS1, TDO2, TECR, TERT, TFAP2B, TFF3, TFRC, TGIF1, TGS1, TH, THRAP3, TIAM1, TIAM2, TKTL1, TM7SF2, TNF, TNFAIP8, TNFRSF1A, TNFRSF1B, TNFRSF21, TP53, TPI1, TPR, TPTE, TRA2B, TRADD, TRAF2, TRIB3, TRIP10, TRPM4, TRPS1, TSC1, TSPO, TXNIP, TXNRD1, UBC, UBE2I, UBE2L6, UCP1, UCP2, UGCG, UGDH, UGP2, UGT2A3, UGT2B15, UGT2B17, UGT2B28, UGT2B4, UGT8, UNC13B, UPP1, UROD, UROS, USF2, VAC14, VAMP2, VAPA, VAPB, VDR, VNN1, VSNL1, WDTC1, XBP1, YES1, YWHAB, YWHAE, YWHAH, YWHAQ, YWHAZ, ZAP70, ZBTB20, ZMPSTE24, ZNF236
